Source: Rummagene, which extracts columns of genes from supplementary tables. Genes are given as human symbols even where the study used another organism, and not in the table's order.

Genes (16): YTHDF1 FTO LRPPRC ZC3H13 VIRMA WTAP HNRNPA2B1 METTL14 YTHDC2 YTHDF3 METTL3 ALKBH5 FMR1 RBM15 YTHDC1 YTHDF2
Column: genes-13-02059.nxml--Correlation_Analysis_between_Hub_Genes_and_m6A_Related_Genes
Caption: Detailed information is shown in **Table 2**  Correlation analysis between hub genes and m6A-related genes. Correlation analysis was performed using the TIMER2.0 website. The numbers represent the strength of the correlation. Red indicates a positive correlation. Blue indicates a negative correlation. Gray color means nonsignificant. The expression of CASR, CAT, ERBB2, and P2RY8 is positively related to the expression of m6A-related genes. The expression of TIMP1 is negatively related to the expression of m6A-related genesALKBH5FTOHNRNPA2B1KIAA1429METTL14METTL3RBM15WTAPYTHDC1YTHDC2YTHDF1YTHDF2YTHDF3ZC3H13FMR1LRPPRCspearman’s p:

Paper: PMC9690957
